Source: Rummagene, which extracts columns of genes from supplementary tables. Genes are given as human symbols even where the study used another organism, and not in the table's order.

Genes (11): SKA2, CDX1, GREM1, CCN2, DNMT1, ADAM17, SOCS3, CYLD, MTMR3, CDK14, KDM2A
Column: fnint-16-989029.nxml--Unnamed_7
Caption: and their corresponding targets, as well as the corresponding molecular mechanisms, are shown in **Table 2**  The miRNA-related molecular mechanisms of glioma invasion and migrationCDK14MTMR3K-RASN-RASRAP18CDX1ADAM17MMP-2, MMP-9Smad7KDM2ACYLDNotch2Jagge-1, Hes-1CTGFSOCS3GREM1TRIM24, NCK1-AS1DNMT1SKA2

Paper: PMC9720134
